Paper: PMC9608873
Source: Rummagene, which extracts columns of genes from supplementary tables. Genes are given as human symbols even where the study used another organism, and not in the table's order.

Column: fonc-12-1024567.nxml--Hub_genes; fonc-12-1024567.nxml--Hub_gene
Caption: we discovered how the hub genes are expressed in diverse GBM cell lines ( **Table 10**)  Expression pattern of the hub genes in A172, U251, U87, and T98G cell linesDLG4TP53CDK1SNAP25STX1ACCNB1CAMK2BSYT1DNM1AURKBBUB1CDK2AURKASTXBP1BUB1BCCNB2APBA1
Genes (17): APBA1 AURKA AURKB BUB1 BUB1B CAMK2B CCNB1 CCNB2 CDK1 CDK2 DLG4 DNM1 SNAP25 STX1A STXBP1 SYT1 TP53
